Paper: PMC10025729
Source: Rummagene, which extracts columns of genes from supplementary tables. Genes are given as human symbols even where the study used another organism, and not in the table's order.

Column: PJMS-39-423.nxml--Symbol
Caption: In the present study, DEGs identified by GEO2R analysis (**Table-I**)  List of top 25 differentially expressed genes in bleomycin treated TK6 cells compared to DMSO treated control cellsCDKN1AGADD45AMDM2PRKAB1BTG2PPM1DTP53I3DUSP14PHLDA3SERTAD1PLK3RRM2BLCE1EITPR1CENPEE2F7DCP1BAENGXYLT1BLOC1S2BRMS1LDDB2EI24ID2LRRFIP2
Genes (25): AEN, BLOC1S2, BRMS1L, BTG2, CDKN1A, CENPE, DCP1B, DDB2, DUSP14, E2F7, EI24, GADD45A, GXYLT1, ID2, ITPR1, LCE1E, LRRFIP2, MDM2, PHLDA3, PLK3, PPM1D, PRKAB1, RRM2B, SERTAD1, TP53I3
